Paper: PMC11815281
Source: Rummagene, which extracts columns of genes from supplementary tables. Genes are given as human symbols even where the study used another organism, and not in the table's order.

Column: Table2.xlsx-Sheet1-exposure
Genes (8): ADCY3, ZNF605, APBB1IP, PRX, ANXA2R, CRY2, NT5C3B, ZNF66

Column: Table3.docx-0-exposure
Genes (11): CDK12, CRY2, ZNF605, ANXA2R, DHRS9, CD247, PRX, ZNF66, ADCY3, APBB1IP, NT5C3B
